Paper: PMC7983144
Gene lists read by software from the paper's tables and supplementary files (Rummagene). Names were converted to human gene symbols, whatever the organism studied; row order is not kept.

Column: AJTS-14-119.nxml--Gravida
Caption: a significant increase in alloimmunization (P < 0.001) in the third gravida (G3) onward [**Table 3**]  Correlation between gravid status versus alloimmunizationNegativeG1G2G3G4G5G6G7Total
Genes (6): BAG6, PRB3, C6orf47, CLIC1, GPANK1, MSH5
